Paper: PMC2842298
Source: Rummagene, which extracts columns of genes from supplementary tables. Genes are given as human symbols even where the study used another organism, and not in the table's order.

Column: pone.0009763.s008.xls-Sheet1-GENE1; pone.0009763.s008.xls-Sheet1-GENE1_1
Caption: for association. More comprehensive results are provided in Tables S1, S2, S3, S4, and **S5**  Single nucleotide polymorphisms (SNPs) associated with difference or sum traits for triglyceride with a posterior probability greater than 1%. SNPs are listed by reference SNP accession ID (rs#) and are ordered by chromosome number and location on each chromosome. Posterior probabilities calculated by Bayesian analysis are listed for H0, HS, HD, HS+D followed by p-values and effect sizes as calculated by frequentist statistics for the sum and difference traits. Major and minor alleles are listed. Abbreviations: MAF, minor allele frequency; chr, chromosome; GENE1-3, genes closest to variant; dist1-3, distance of gene1-3 to variant; log10BF, log(base 10) transformed bayes factor for: S, sum trait in total population; S-TNT, sum trait in TNT population; S-PRINCE, sum trait in PRINCE population; S-CAP, sum trait in CAP population; D, difference trait in total population; D-TNT, difference trait in TNT population; D-PRINCE, difference trait in PRINCE population; D-CAP, difference trait in CAP population; P-values from individual populations are also listed for each SNP. A complete results list for all ∼2.5 million sites is available online at http://stephenslab.uchicago.edu/publications.html.(0.92 MB XLS)  Click here for additional data file
Genes (139): ABCA1, ABCC9, ACVR2A, ADGRB3, ADGRG5, ALDH9A1, ANTXR1, APOA5, APOC1, ATXN1, BABAM2, BAG6, BAZ1B, BCAM, BCL3, BCL7B, BRINP3, BUD13, CARMIL1, CCNG2, CCT5, CD47, CDH9, CDRT15, CENPA, CENPC, CFAP61, CHN2, CLNK, CNTN3, CNTN4, CNTNAP4, CNTNAP5, COBLL1, COL13A1, COL27A1, CTAGE1, CTDP1, CYP26A1, CYP3A4, DDX10, DIP2B, DNAH17, DNAJB6, DPYD, DTWD2, EIF2B4, EXOC5, FADS1, FADS2, FCRL5, FEN1, FNDC4, GADL1, GAS7, GCKR, GPN1, GPRC5B, GRAP2, GRIK1, GRIN3A, GTF3C2, GUCY2D, HACE1, HLA-C, HMCN1, HNF1B, HOXA13, HS6ST1, HTR2A, ID4, IFT172, INTS10, IQCK, KCNJ8, KCNMA1, KHDRBS2, KIAA0319, KIF16B, KIF26B, KSR1, LARP4, LDHB, LIMA1, LPL, LRP1B, MAPK10, MIPOL1, MLXIPL, MMP13, MMP16, MN1, MRPL33, MYRF, NRBP1, NYAP2, OR2G2, OR2G3, OR51I2, P2RY6, PGM1, PPM1G, PPP1R14C, PRG4, PRUNE2, PSD4, RBFOX1, RBMS3, RHOF, RNF125, SCG3, SETD5, SLC18A1, SLC22A23, SLC30A8, SLC35F6, SLC38A4, SLC4A1AP, SNX17, SOX5, SOX6, SPATA13, SPATA31H1, SPATS1, TBC1D1, TBL2, TBX3, TMEM132D, TMEM258, TPO, TRIB1, TTC21B, UNC13C, USP6NL, VPS37D, ZNF438, ZNF512, ZNF513, ZPR1

Column: pone.0009763.s008.xls-Sheet1-GENE2; pone.0009763.s008.xls-Sheet1-GENE2_1
Genes (129): ABCC9, ABCD2, ADGRB3, ALDH5A1, APOA5, APOC4, APOE, ARHGEF17, ASB3, ATF1, ATP12A, BBX, BCAT1, BCL7B, BUD13, CBLC, CCDC102A, CCND2, CDC7, CDK5RAP2, CEACAM16, CENPA, CERS5, CLDN17, COX10, CRYBA4, CSRNP3, CYP26C1, CYP3A4, DCAF4L2, DDX52, DIP2B, DPP6, EIF2B4, ENTHD1, FADS1, FADS2, FADS3, FAM241B, FEN1, FNDC4, FZD9, GATA3, GCSAML, GKN1, GMPR, GPRC5B, GTF3C2, GUCY2D, GYS2, HTR2A, ID4, IFNG, IL1RN, INSC, INTS10, IQCK, IRS1, KCNG2, KCNJ8, KLF6, KRTCAP3, LARP4, LDHB, LIN28B, LMBRD1, LPL, LYSMD2, MALRD1, MED30, MGAT5B, MGST3, MLXIPL, MMP12, MON1B, MPV17, MRPL33, MYRF, NCS1, NECTIN2, NIPSNAP3B, NRBP1, NSMCE2, OR2G2, OR51I1, OR51I2, ORC4, PARP11, PARP4, PGS1, PITPNB, PLET1, PLK2, PPM1G, PPP3R2, PRG4, PRRC2A, PRUNE2, PTBP2, PTPN13, RBKS, RGS18, RPA3, RSL24D1, SLC18A1, SLC25A21, SLC35F6, SLITRK1, SNX17, SOX21, SPATA31H1, STAP1, STAU2, SULF2, SUPT7L, TBL2, TDP2, TGFBR2, TLE1, TLE4, TMEM258, TNFSF10, TPR, UGGT1, ULBP3, VPS37D, ZNF512, ZNF513, ZPR1

Column: pone.0009763.s008.xls-Sheet1-GENE3; pone.0009763.s008.xls-Sheet1-GENE3_1
Genes (147): ABCC9, ACOT13, ADAMTS18, ALOX15B, AMIGO2, AP5M1, APOA4, APOA5, APOC2, APOM, ARHGAP24, ARRDC4, ATF1, ATP12A, ATP6V1B2, BAZ1B, BCAT1, BCL7B, BUD13, CBLC, CCND2, CD47, CDC7, CEACAM16, CELF2, CHAC2, CLDN8, CNTROB, COL19A1, COL28A1, COX14, CRYBB1, CSGALNACT1, CXCL13, DMXL1, DMXL2, DNAJC30, DOCK10, DOK4, DPYSL5, DRC8, ESD, FADS1, FADS2, FADS3, FCRL4, FEN1, FKBP6, FNDC4, FZD9, GALNT3, GATA3, GATA6, GCKR, GCSAML, GKN2, GPN1, GPR180, GRB14, GTF3C2, GYS2, HMCN1, HMCN2, HOXA11, HS3ST3B1, IFT172, IFT57, IL26, IL5RA, INSM1, INTS10, INTU, KCNJ8, KCNK3, KIF12, KRTCAP3, KYNU, LARP4, LDHB, LGALS9, LHFPL4, MACROH2A2, MBOAT1, MEGF9, MLXIPL, MMP3, MPV17, MRPL33, NCEH1, NIPSNAP3A, NRBP1, OBI1, OR13J1, OR14L1, OR2G3, OR51I1, ORC4, PARP11, PARP4, PAX8, POPDC1, POU5F1, PPM1G, PREX1, PTS, RAB27A, RBKS, RDH10, RNF144A, RNF20, ROR1, SACK1F, SAP130, SCLT1, SEC14L1, SETD1B, SLC18A1, SLC66A2, SNX17, SOCS3, SOSTDC1, SOX11, SOX9, SPRED2, SUPT7L, SYNRG, TAFA5, TBL2, TDP2, TGFBR2, THUMPD3, TIGAR, TLE1, TLE4, TMEM258, TOMM40, TPR, TTC28, UBA6, UBE3C, UCN, VPS37D, WASHC5, WRNIP1, ZEB1, ZNF512, ZNF513

Column: pone.0009763.s006.xls-Sheet1-GENE1; pone.0009763.s006.xls-Sheet1-GENE1_1
Caption: the strongest evidence for association. More comprehensive results are provided in Tables S1, S2, **S3**  Single nucleotide polymorphisms (SNPs) associated with difference or sum traits for LDL-cholesterol with a posterior probability greater than 1%. SNPs are listed by reference SNP accession ID (rs#) and are ordered by chromosome number and location on each chromosome. Posterior probabilities calculated by Bayesian analysis are listed for H0, HS, HD, HS+D followed by p-values and effect sizes as calculated by frequentist statistics for the sum and difference traits. Major and minor alleles are listed. Abbreviations: MAF, minor allele frequency; chr, chromosome; GENE1-3, genes closest to variant; dist1-3, distance of gene1-3 to variant; log10BF, log(base 10) transformed bayes factor for: S, sum trait in total population; S-TNT, sum trait in TNT population; S-PRINCE, sum trait in PRINCE population; S-CAP, sum trait in CAP population; D, difference trait in total population; D-TNT, difference trait in TNT population; D-PRINCE, difference trait in PRINCE population; D-CAP, difference trait in CAP population; P-values from individual populations are also listed for each SNP. A complete results list for all ∼2.5 million sites is available online at http://stephenslab.uchicago.edu/publications.html.(0.67 MB XLS)  Click here for additional data file
Genes (125): ACOX3, ADGRG6, ADRA1B, ADRA2A, AKIRIN1, ALPK3, AMPD3, ANKRD12, ANKRD31, ANXA10, APOB, APOC1, ARL15, ASAH1, ASB18, ASTN2, ATP8B1, BOC, CBLN2, CDK6, CDKAL1, CELSR2, CLMN, CNTN6, CNTNAP1, CNTNAP5, CRBN, CRYBB2, CRYBB3, DISC1, DNAH8, DSCAML1, ELOVL5, EPHB1, ERBB4, EVI5L, FGF14, FOXB1, FOXP1, GALNT10, GLIS1, GM2A, GPD2, GPR32, HINT3, HS3ST4, IGF1R, IGFBP5, IL15, IMPG2, INSIG2, JRKL, KCNE4, KHDC1, KIRREL3, LARP6, LDLR, LINGO2, LRRC49, MICA, MINPP1, MMP10, MSX1, MTHFS, MYBPC2, MYCN, MYH13, NAMPT, NANOGP8, NDUFS5, NDUFV2, NEDD9, NEIL3, NKAIN3, NRXN2, OR1L8, PABPC3, PARPBP, PHLDB2, PKD1, PLD1, PMCH, PRIM2, PSRC1, PTPRG, PTPRN2, RAB27B, RAB3C, RBM38, RCN1, RHOH, RNF141, RNF175, RNGTT, RORA, SEMA5A, SFRP2, SGCD, SH3BP4, SIGLEC1, SIM2, SLC24A3, SLC34A2, SLCO3A1, SLITRK6, SNAP25, SNX5, SOSTDC1, ST3GAL3, ST8SIA4, SULF1, TBX15, TBXAS1, TEAD3, THAP10, TMEM132C, TOMM40, TRA, TSC2, TULP1, UQCRFS1, UST, WASHC3, ZNF217, ZNF679

Column: pone.0009763.s006.xls-Sheet1-GENE2; pone.0009763.s006.xls-Sheet1-GENE2_1
Genes (103): ABHD10, ADAM33, AGA, AGAP1, AKIRIN1, AMER2, AMPD3, ANKRD12, ANXA2, APOB, APOE, ARHGEF26, ARTN, CCDC68, CCDC82, CCDC93, CCR10, CDH4, CELSR2, CHRNA9, CITED2, CNTN6, CRYBB2, CRYBB3, CTCFL, DDX1, DMRTB1, E2F3, ERVFRD-1, F11, FAM174A, FOXN3, FXYD2, HIVEP2, HLA-B, HLCS, HMGCR, HSPB3, IGFBP2, IL15, KIF20B, LARP6, LRRC49, MACF1, MAP3K1, MGME1, MMP1, MTPN, MYH8, NCOA7, NDUFS5, NDUFV2, NECTIN2, NETO1, NUP37, OR1N2, PAPSS2, PARP12, PARPBP, PDE3A, PKD1, PMCH, PPP1R2B, PSRC1, QKI, RAB23, RAB26, RAE1, RAP2B, RMP64, RNF141, RNF175, RPS24, SAMD9, SAP30L, SCG2, SENP7, SFRP2, SHOC2, SIPA1L2, SLC15A4, SLC22A12, SLC28A1, SLCO5A1, SMARCA4, SPIB, ST3GAL4, SYPL1, TAS2R1, TEAD3, THAP10, TLN2, TLR2, TNIK, TRIM32, TRMT44, TRNT1, TSC2, TSHZ2, TTC1, TULP1, WARS2, ZCWPW2

Column: pone.0009763.s006.xls-Sheet1-GENE3; pone.0009763.s006.xls-Sheet1-GENE3_1
Genes (102): ACP4, ACSL3, AGA, AGAP1, AKIRIN1, ANKRD31, ANO3, APOE, ARHGEF26, BAG2, BANF2, C8orf34, CAPRIN2, CEP15, CERT1, CHL1, CTNNA3, CXCR4, DCPS, DICER1, DRC11, EIF4E3, ELOVL2, EZH1, FAM180A, FNDC3B, FXYD6, GDF7, GFRA4, GGH, GLP1R, GLT1D1, GTPBP8, HAND1, HLA-B, HMGCR, ICE2, IGF1, IL5RA, IPO13, KCNQ5, KIAA1671, KLKB1, KRT7, KY, LARP6, LRRC49, LYVE1, MACF1, MAML2, MBOAT1, MICA, MKKS, MTMR6, MYBPHL, N4BP2, NECTIN2, NOAZFP, NR4A2, NTHL1, NUP37, OR10G2, PACRG, PAPPA, PARPBP, PAX1, PCM1, PLK2, PLOD2, POLD1, POLR3A, PSRC1, PTPRD, PWWP2A, RAP2B, RASGRP2, RBM38, RIN2, RNF144A, RPL10A, SFRP2, SH3BP4, SIPA1L2, SLC22A11, SNX18, SOX4, SPC24, STX18, TAGLN3, TBC1D22A, THAP10, TIMD4, TLR2, TMTC4, TOMM40, TRMT11, TWSG1, TXLNB, VTA1, WT1, ZCWPW2, ZNF592

Column: pone.0009763.s007.xls-Sheet1-GENE1; pone.0009763.s007.xls-Sheet1-GENE1_1
Caption: strongest evidence for association. More comprehensive results are provided in Tables S1, S2, S3, **S4**  Single nucleotide polymorphisms (SNPs) associated with difference or sum traits for HDL-cholesterol with a posterior probability greater than 1%. SNPs are listed by reference SNP accession ID (rs#) and are ordered by chromosome number and location on each chromosome. Posterior probabilities calculated by Bayesian analysis are listed for H0, HS, HD, HS+D followed by p-values and effect sizes as calculated by frequentist statistics for the sum and difference traits. Major and minor alleles are listed. Abbreviations: MAF, minor allele frequency; chr, chromosome; GENE1-3, genes closest to variant; dist1-3, distance of gene1-3 to variant; log10BF, log(base 10) transformed bayes factor for: S, sum trait in total population; S-TNT, sum trait in TNT population; S-PRINCE, sum trait in PRINCE population; S-CAP, sum trait in CAP population; D, difference trait in total population; D-TNT, difference trait in TNT population; D-PRINCE, difference trait in PRINCE population; D-CAP, difference trait in CAP population; P-values from individual populations are also listed for each SNP. A complete results list for all ∼2.5 million sites is available online at http://stephenslab.uchicago.edu/publications.html.(0.71 MB XLS)  Click here for additional data file
Genes (117): ABHD6, ACAA2, ADGB, AMOTL1, ANKFN1, ARHGAP15, BUD13, C1orf87, CACNA1I, CDH18, CDH4, CETP, CHD1L, CHST15, CNTN6, CNTNAP5, COL5A3, CSMD1, CYP3A4, DCPS, DDAH2, DDX55, DGKI, DOCK5, DPH6, DUSP22, DYNLT5, E2F7, EIF2B1, ENTHD1, ERMAP, EYA2, F2, FADS1, FADS2, FAM110B, FBXO8, FEN1, FHIT, FSTL1, GAB1, GALNT2, GBE1, GCNT2, GPNMB, GRAP2, GRIA4, GRIN2A, HAO1, HECW2, HERPUD1, HS6ST3, HSPA13, IQGAP2, IRF4, ITPR2, JARID2, KAT2B, KCNN2, KCNS3, KDM1B, KIF16B, KIRREL1, LIPC, LIPF, LPL, LY6G6C, MACROD2, MAP3K1, MATN2, MSH5, MTX3, MYO16, MYRF, NOS1, NR4A2, NRDE2, NRXN3, OLFM1, PACRG, PCBP3, PCSK5, PIGN, PIK3C2G, PKP1, PLPP4, PRICKLE2, PSMC1, RFK, RFTN1, SCN10A, SHROOM3, SLC18A1, SLC28A3, SLC5A8, SMYD3, SORCS2, SP140, THBS4, TM4SF4, TMC1, TMED2, TMEM258, TMTC1, TMX4, TPMT, UCHL3, UPF2, UTP20, VAV3, VWA7, WWTR1, XXYLT1, ZNF385D, ZNF460, ZNF8, ZPR1

Column: pone.0009763.s007.xls-Sheet1-GENE2; pone.0009763.s007.xls-Sheet1-GENE2_1
Genes (122): ADAM10, ADGB, ALDH1A1, ANKRD10, ANKRD50, APOA1, ARL1, ATP6V1B2, BUD13, CACNA1I, CCR1, CEBPB, CELF2, CENPC, CEP44, CETP, CHD1L, CKAP5, CLEC16A, CLIC1, COL6A1, COMMD6, CYP2J2, CYP3A7, DDX55, DEK, DHTKD1, DPP6, DUSP22, DUSP4, EIF2B1, ENTHD1, EPHA7, F2RL2, FADS1, FADS3, FCN1, FEN1, FMO5, FOXL1, GNRH1, GPD2, GRAP2, GRIN2A, HAO1, HDGFL1, HERPUD1, INSL5, INTS10, INTS13, IRF4, KIF16B, KIF26B, KLRF1, KSR2, KYNU, LIPG, LMO7, LPIN1, LPL, LY6G6D, MAN1A1, MEX3B, MSANTD4, MTX3, MYRF, NHLRC1, NLRC5, NRDE2, OAT, OVCH1, OXNAD1, PAPPA, PCTP, PGBD5, PHF14, PIWIL4, PLGLB2, PP2D1, PPARG, PROSER2, PSMC1, PSMD6, PTN, RDH8, RELCH, RFK, RMI1, RPL30, RPP14, SAPCD1, SCN11A, SERINC5, SERPINI2, SGIP1, SLC18A1, SLC19A1, SLC5A8, SLITRK1, ST3GAL4, TAF4, THBS4, TIRAP, TM4SF4, TMED2, TMEM258, TMX4, TNFSF13B, TNNT2, TPMT, TRIM36, UGGT2, UTP20, VARS1, VAV3, ZDHHC17, ZIC4, ZMYND8, ZNF408, ZNF544, ZNF691, ZPR1

Column: pone.0009763.s007.xls-Sheet1-GENE3; pone.0009763.s007.xls-Sheet1-GENE3_1
Genes (124): ABHD13, ACAP2, ADAM10, ANO4, ANXA1, APOA5, APOC3, AQP9, ARHGAP1, ARL1, ATP6V1B2, ATXN7, AURKC, CACNA1I, CCR3, CD69, CEP44, CHD1L, CKAP5, COL18A1, COL6A2, COMMD2, COMMD6, COXFA4, CYP3A7, DEK, DHTKD1, DNAJC3, DNASE1L3, DPH3, DTNBP1, EEF2KMT, EIF2B1, ERGIC2, F2R, FADS1, FADS3, FAM184A, FAT4, FBXO21, FCN2, FEN1, FGFR1OP2, FOXC2, FOXRED1, GATA3, GFRA2, GRAP2, GRPEL1, GTF2H3, HERPUD1, HOOK1, INSL5, INTS10, KBTBD3, KCNK13, KCTD9, KDM1B, KIF13B, LAD1, LIPJ, LMO7, LPIN1, LPL, LRRC58, LSM14B, MPIG6B, MRPL39, MSGN1, MTX3, NHLRC1, NLRC5, NTNG1, NUP42, OR13J1, PAFAH1B2, PAXIP1, PFKP, PLCZ1, PLGLB2, PRL, PROSER2, QKI, QTMAN, RAB5A, RPS19BP1, SACK1F, SAMSN1, SAPCD1, SCN5A, SEC61A2, SERINC5, SGIP1, SGO1, SLC12A3, SLC18A1, SLC2A10, SLC5A8, SOCS1, SOWAHB, SP110, SPIC, ST3GAL4, ST8SIA2, STAP1, STK17B, SVBP, SYN2, TFB2M, TIRAP, TLN2, TMED2, TMEM100, TMEM258, TNFRSF11A, TPMT, USP38, VWA7, WDR49, WWTR1, ZIC1, ZNF385D, ZNF408, ZNF543

Column: pone.0009763.s005.xls-Sheet1-GENE1; pone.0009763.s005.xls-Sheet1-GENE1_1
Caption: demonstrated the strongest evidence for association. More comprehensive results are provided in Tables S1, **S2**  Single nucleotide polymorphisms (SNPs) associated with difference or sum traits for total cholesterol with a posterior probability greater than 1%. SNPs are listed by reference SNP accession ID (rs#) and are ordered by chromosome number and location on each chromosome. Posterior probabilities calculated by Bayesian analysis are listed for H0, HS, HD, HS+D followed by p-values and effect sizes as calculated by frequentist statistics for the sum and difference traits. Major and minor alleles are listed. Abbreviations: MAF, minor allele frequency; chr, chromosome; GENE1-3, genes closest to variant; dist1-3, distance of gene1-3 to variant; log10BF, log(base 10) transformed bayes factor for: S, sum trait in total population; S-TNT, sum trait in TNT population; S-PRINCE, sum trait in PRINCE population; S-CAP, sum trait in CAP population; D, difference trait in total population; D-TNT, difference trait in TNT population; D-PRINCE, difference trait in PRINCE population; D-CAP, difference trait in CAP population; P-values from individual populations are also listed for each SNP. A complete results list for all ∼2.5 million sites is available online at http://stephenslab.uchicago.edu/publications.html.(0.68 MB XLS)  Click here for additional data file
Genes (124): ABCA1, ABCB5, ACYP2, ADRA2A, AGAP1, AJAP1, APOC1, ARL15, ARRDC4, ASB18, BABAM2, BNC2, BOD1L1, BRINP3, CDKAL1, CELSR2, CES5A, CETP, CLMN, CMKLR2, CNTN4, CNTN6, CRYBB2, CRYBB3, DCUN1D2, DIAPH3, DOCK1, DPP6, DSG2, ELAC2, ELAPOR2, ELOVL5, ERBB4, ETS1, FBXL7, FOXL1, GALNT10, GCKR, GLIS1, GPN1, GPR149, GRM3, HERPUD1, IGF1, IGF2R, IL38, INSIG2, ITPR1, KCNE4, KCNQ1, KCNQ5, KDM4B, KHDC1, KIRREL3, KLHDC7A, KPNA5, L3MBTL4, LARP6, LDAF1, LINGO2, LIPC, LMBRD1, LMO3, LRRC49, MC4R, MCF2L2, MICA, MINPP1, MRPL33, MSRA, MTMR2, MYO16, NAMPT, NPAS3, OR2G2, OR2G3, OR51A7, OSTN, PHLDB2, PIK3C2G, PLIN2, PMCH, PRDM16, PRIM2, PRUNE2, PSRC1, PTPRT, RAB27B, RABGAP1L, RBM38, RCN1, RIMS1, RORA, RYR3, SDC3, SETBP1, SGCZ, SH3BP4, SLC26A9, SLC4A1AP, SLC9A9, SLCO3A1, SLITRK6, SOSTDC1, SPATA31H1, ST3GAL3, ST8SIA1, SULF1, TEAD3, THAP10, TNFRSF19, TOMM40, TRIB1, TTC7A, TULP1, WARS2, WASHC3, XYLT1, ZFHX4, ZFYVE28, ZNF217, ZNF512, ZNF679, ZUP1

Column: pone.0009763.s005.xls-Sheet1-GENE2; pone.0009763.s005.xls-Sheet1-GENE2_1
Genes (109): ABCB5, ABHD10, ADGRL3, ADPRHL1, APOB, APOE, ARHGEF16, ARTN, AVEN, BHLHE40, BTG3, C1QTNF7, C21orf91, C2CD5, C8orf48, CCDC68, CELSR2, CES1, CETP, CNTN6, COL19A1, CRYBB2, CRYBB3, CSF2RB, CSMD3, CTCFL, DCLK3, DHX36, DMRTB1, DNAH3, DTWD1, E2F3, EDEM1, EEF1B2, ELAPOR2, F11, FAM162B, FLI1, FOXC2, GCSAML, GDF6, GPR52, GRM3, HERPUD1, HSPB3, IL36RN, IRS2, KCNA2, KHDC1, KPNA5, LARP6, LEP, LRIT2, LRRC49, MALRD1, MAML2, MCFD2, MRPL33, MXD4, NECTIN1, NIPSNAP3B, NKX3-2, NSMCE2, NTPCR, NUP37, OR2G2, OR51G2, PAPSS2, PARM1, PARPBP, PAXIP1, PCDH7, PFKP, PMCH, PRUNE2, PSRC1, PTPRS, PUM1, RAB23, RBKS, RPS24, RSPH4A, SACS, SAP30L, SCG2, SHOC2, SLC14A2, SLCO5A1, SPATA31H1, SREK1IP1, ST3GAL4, SUPT7L, SYPL1, TAFA2, TBX15, TEAD3, THAP10, TLN2, TRAM1L1, TSHZ2, TTR, TULP1, UBE2V1, UTS2B, ZCWPW2, ZMAT4, ZNF322, ZNF512, ZUP1

Column: pone.0009763.s005.xls-Sheet1-GENE3; pone.0009763.s005.xls-Sheet1-GENE3_1
Genes (110): ACSL3, ADGRB3, AGAP1, AQP9, ARHGEF26, ARL8B, ATP8B4, B4GALT6, BAG2, BTG3, C21orf91, C8orf34, CACYBP, CAPRIN2, CCDC171, CCDC50, CCDC93, CDYL, CEP57, CHL1, CHRM5, CMAS, CTCFL, CTNNA3, DCPS, DICER1, DLC1, DMTF1, DRC11, EGLN3, FAM162B, FAM209A, FBXL5, FNDC4, FOXB2, GCKR, GCSAML, GDF7, GPN1, GPRC6A, HAND1, HAUS3, HAUS6, HLA-B, HTR5A, ICE2, IGF1, IGSF21, IL36B, INTU, IPO13, KCNA3, KCNQ5, KIAA1671, KLKB1, KPNA5, LAMP3, LAPTM5, LARP6, MAP10, MBOAT1, MEGF6, MTHFSD, MYBPHL, NECTIN2, NIPSNAP3A, NLRC5, OR14L1, OR2G3, OR51G1, PARPBP, PEX2, PITRM1, PLCZ1, POLR3A, RBKS, RBM38, RCHY1, RGS7BP, RPL10A, RSPH4A, RYR2, SFRP1, SGCG, SH3BP4, SLC12A3, SLC14A1, SLC22A1, SLC9D1, SMAD6, SNX18, SOX4, SP8, SRSF6, SUPT7L, TAGLN3, TBC1D22A, THAP10, TOMM40, TRANK1, TSN, TSPYL6, UHRF1, UQCRB, WASHC5, WT1, ZNF337, ZNF512, ZP2, ZUP1
